Paper: PMC4065303
Source: Rummagene, which extracts columns of genes from supplementary tables. Genes are given as human symbols even where the study used another organism, and not in the table's order.

Column: 13300_2014_61_MOESM1_ESM.docx-0-Set
Caption: Supplementary material 1 (DOCX 471 kb)
Genes (19): FAU HTR1E PSMD1 RPS13 RPS15 RPS16 RPS17 RPS18 RPS19 RPS20 RPS21 RPS23 RPS24 RPS25 RPS26 RPS27 RPS28 RPS29 RPS5
